Source: Rummagene, which extracts columns of genes from supplementary tables. Genes are given as human symbols even where the study used another organism, and not in the table's order.

Genes (985): CSK, TRAM1, PTPRG, MAP3K8, DCUN1D3, ZFAND6, STMN1, PRKAR2A, TAGAP, PDLIM5, NIN, WNT5A, STRN, PHLDA2, PHLDA1, TSC22D2, MAST2, PTPN6, ZC3H12A, CIART, PTHLH, IDO1, PDE10A, PIK3C2B, TRIB2, HOPX, BAK1, CDCA2, TIAL1, COL16A1, NELFCD, PEPD, NME4, OXCT1, RNF149, PSMF1, IL4I1, CUEDC1, COL15A1, LEMD3, NT5DC2, PARP3, BAIAP2L2, UBE2Q2, TNFRSF11A, COL2A1, ILRUN, NF1, DNASE1L1, PYGL, MRGPRF, PIP4P1, CELF1, PSTPIP2, HNRNPLL, NETO2, UBE2L6, NAAA, TM6SF2, PTPRE, TBXAS1, ENOX2, SLC37A1, CLTB, CBFB, PCNX1, ABTB2, HIP1, SCAF8, PIGO, TPBG, CAND1, DCTPP1, HNRNPF, TET2, C2CD5, PAPPA, KIAA0930, GIPC1, NOSIP, SFXN3, SPOPL, ITGB2, HSD11B1, SH2B3, SLC43A3, ACAP2, YEATS2, PLIN3, AIF1, WWC3, PIM2, PPARD, NEK2, UQCR11, TMEM156, TTYH3, BAIAP2, ARPC4, MAPK14, IMMT, RUMY4, INIP, LRRC32, PIK3R5, TPRG1, ARHGAP9, APOBEC3G, CD28, KLF5, FBXL5, REST, EPB41L3, SLC2A5, TK1, ADCY7, COL14A1, CDC25B, MEX3B, CXCL16, MAPRE2, LCK, CEBPD, PALM2AKAP2, ADAMTS6, FZD1, RIN3, ZBP1, WTAP, PITPNM1, ELP5, SPAG5, CAMK2D, DENND1A, CHFR, CYB5R2, DOP1B, KCTD7, PPP3CA, UBE2I, ADAMTS2, MINDY3, KIAA1217, CUL4A, FOXF2, SGO2, CD6, MED15, TRIP6, PFDN1, DMD, NFAT5, CAPN5, S1PR2, CCDC68, CLMP, MYO19, CHST14, MAP1A, PODN, G6PD, PRR15, WDR70, PPP4C, FOXM1, CD2, ARPC5, PRRC2A, MARVELD1, MYBL2, TRIM27, KDSR, MED14, E2F4, HGS, TMEM119, TMPRSS3, PTPN9, YAP1, TARBP2, GRHL1, BSG, ACTG2, RHBDL2, DOLPP1, UNC119, PIP5K1C, BHLHE41, PPP2R5E, SLK, GNAI2, DVL3, NCLN, ZNF12, SLC25A46, FAM168A, P3H1, TPM2, YTHDF1, SEMA4A, CNOT11, THUMPD1, BID, WDR77, RDH10, MFAP2, RAB5C, PTPRA, PAQR8, MEAK7, RAB11A, CKAP2L, HLA-DOA, BARD1, COL7A1, SPIN1, SPOCK2, TOP6BL, AP1S2, ZNF217, KCNN4, TYW1, SLC12A6, STAM, QKI, PARN, PSMA7, MYO9A, USP12, NOD2, UBE2J1, RAB6A, MDFI, RTCB, TOMM34, NLRC5, DCAKD, GTPBP1, TGOLN2, RNF135, ADA, CDK13, SCHIP1, CDC42, HERC6, SH3PXD2A, SNIP1, AP3M1, SYNC, PABIR2, MAT2B, OGDH, PPP2R2A, ABR, MMS22L, UNC93B1, DCHS1, SCYL1, ADH5, GSK3A, STK10, MPV17L2, DEPDC1B, CAPN10, PRDM4, FBRS, SEC24D, RETREG2, LOXL1, CD83, PER1, TNIP2, CEBPG, BTBD9, TWF2, MICALL2, CSF1R, OTULIN, FEZ2, CYB5R4, SACK1D, CMTM3, SRSF4, PCSK6, TMEM248, CA9, NAV1, TIAM2, RALY, ARRB2, EIPR1, PPP1R3B, C1QTNF3, LTBP4, VAV3, RARG, PI3, PIEZO1, ZNF800, EIF2B2, RAN, CDH6, MLKL, LAMB2, DBN1, ERF, COMP, RFLNA, UBAC2, MMP19, KAT6A, PANK2, MCMBP, BBS2, AGPAT1, KIF18A, MGAT2, ETHE1, MALT1, CEP120, IL12RB1, TM6SF1, RXYLT1, CKAP4, SLC4A11, SIGLEC10, MEX3C, SLC2A14, SPOP, FAABTP, HAPLN3, APOL4, ZNF513, STX10, NHS, MACF1, IMPDH1, HP1BP3, NFATC2IP, TEX11, CDK19, SPINT1, PTPRR, MRPL19, CYP2S1, SLC17A9, COL6A1, PML, TP53RK, IL10, FGR, COPE, DNAJC5, SOCS3, KPNA1, PCSK7, CIT, NLGN4X, TMT1B, TMEM185A, XPO5, IDH3G, ARL13B, CRIP2, SLC24A4, CD38, AQR, VRK3, LIX1L, EFHD2, DOCK1, LAMTOR5, ADORA3, CD27, ADAM22, ASAP2, HVCN1, STOM, NUDT3, MFSD11, VAT1, EPS8L3, INTS11, MAP3K4, EPHB4, HMGXB4, PARVA, GINS1, MTMR10, TDP1, PLXDC1, ESYT2, OCIAD2, PSMD2, TRIM33, DDX21, SMURF1, NUF2, FCMR, ERCC6, SLC7A5, HOXB2, CAPRIN2, KIFBP, SUPT16H, LAP3, ZG16B, SBNO2, CFAP97, PLXNA3, C1QTNF5, TRIM25, TNFRSF21, ROR2, IL10RA, RAB8A, MCM2, BCAR3, ACOT7, ABCC3, ATP10A, ARHGEF1, LST1, TESK2, SYNJ2, EAF1, HACE1, MYH11, STX16, PTPN18, EVL, SH3BP1, IRF9, MIEN1, PRXL2B, SMG5, FEM1B, AXL, SLC24A3, EFNA5, RNF24, C2, CDCA7, TGIF1, SHC1, WEE1, NID2, ITGB4, USP32, TNFSF13, NR2F2, COL6A2, SRI, KPNB1, KIF13A, PTGFRN, GLI2, ARL4A, ZYX, CELSR1, SLC36A1, MTDH, ATXN2, TRAPPC10, PRRG4, TCF3, DRAP1, DEDD2, NIPA2, CEP97, GAS7, SRD5A1, SREBF1, RUSC1, TMEM171, COPA, TRIM37, ANKFY1, GNG10, SIRPG, AMPD3, TMCC3, SPG11, CIMAP1B, GET4, POGK, MUC4, SRPK1, FBN2, PEX14, HK1, CLIC3, AFF4, TFPT, GFPT2, LAT, CTNND1, MRPS5, HEBP2, ATP6V1F, PLPP2, PFN1, ZDHHC7, FAM20B, HJURP, FAM110A, ANKRD11, DNASE2, PACC1, INPP5K, CPZ, ZNF638, CXCL5, RBFOX2, ADGRE2, SLC25A39, MFSD2A, MAOB, WDFY1, MCM4, PPP1R16B, SNX10, TGFB1I1, COL17A1, IGFL2, LY9, UNC5B, ANXA6, USP39, SEMA6B, SKA3, OSBPL7, LMCD1, COL5A3, ZEB2, TTL, MYADM, B3GALNT1, TMEM59, MRPL17, RAD18, MBNL3, PCGF1, DACT1, ZDHHC9, TMBIM1, KDM6A, RORA, TDG, RCOR1, GRB2, MYB, DTNBP1, LRRC8A, CTNNAL1, SLC30A4, IQGAP3, CAB39, PPP6R1, CPSF2, ITGAM, HNRNPL, TMEM200A, MXRA8, ARFGEF1, SCEL, KCNAB2, LMNA, MCM5, CSMD2, DESI2, UBQLN2, AGMO, TPP1, IRF4, RPS6KA2, DDHD1, TCERG1, TG, KLK6, MTCH1, PRSS22, VCF1, IL1R2, PHLDA3, BTN3A1, TRPV2, HCK, MN1, MLX, TM7SF3, TOP1, RPS6KA4, CNN3, PNMA1, SERGEF, FAM168B, INF2, FEM1C, HERC4, PEX1, WDR12, DNM2, ARHGAP5, EMILIN1, ZNF304, APOL6, E2F7, UBE3A, DYRK2, ANKRD13C, PSD3, PPIL4, PCGF3, C5AR1, TFE3, TNIP1, RHBDF1, PPM1G, MACROH2A1, CRKL, LGALS4, BIRC5, CORO1A, DHCR7, CNRIP1, TTC39B, HCST, AUP1, PUF60, IRS1, RHOG, IARS2, OTUD5, SEC14L2, COL5A1, BASP1, ROCK2, SERINC2, STARD5, CAPN1, CPEB2, SEMA4B, LPCAT4, TRIM14, DSN1, CTSO, CD81, CD3E, GABRP, CNNM4, DHX16, MMP28, U2AF2, CASP7, NOD1, PCDH18, EXT1, TAFA5, IRAG1, PSME4, CERS2, XDH, ITPR3, APH1A, ITGB1BP1, CMTM7, DCK, CCDC71L, IPPK, TNFRSF10A, PLEKHG2, SLC35F5, FAM120A, SCNM1, ZNF23, TGFB1, MYLK, NUDT1, GALNS, CLSTN1, RAB5IF, DDX1, MICOS10, TRIR, NOTCH3, TSC22D3, DUSP5, AKNA, SLBP, TMEM154, CCR7, PARVG, SLC9A9, TMC8, HOXB6, TMEM176B, PLCB3, LAMB1, SEC24C, CRABP2, RTL8A, PTMS, IL21R, R3HDM2, ENTREP3, MYCBP2, IER5, TRIO, ABI3, VASH2, TMEM44, MMP9, TBC1D2, EGLN3, SNX8, CDHR2, MARCKSL1, KCTD5, APOBEC3D, USP7, LIPG, JUP, VPS36, MIA, CLINT1, CNP, ARHGAP30, NME1, RELL1, TRPM2, H1-3, SLC25A13, PTK6, ASAH1, HNRNPAB, REXO1, YWHAG, ADAM15, TNFSF11, FTSJ1, CIZ1, PSENEN, ZNF7, TRAPPC8, KPNA4, RENBP, CHSY1, SGPL1, FNBP1, MISP, UQCC1, CTHRC1, MPZL1, CD47, BTBD10, OASL, AIM2, FBXW2, CGN, ALG3, CCND3, EHMT1, SDCBP2, ADGRA2, DSG1, ATL3, VAMP3, SCAMP2, MYO18A, TLE3, PCDH1, HPSE, LTBP2, BTG3, DACT3, SKI, PEDS1, SLC9A2, MAGED2, ALS2, NUTF2, PTPRJ, HMGN4, STK39, NXPE3, NR1I2, ZNF597, NUP214, UBE2C, PRMT5, GPD2, ACOT1, VEGFC, ZNF101, PI4K2A, IFT80, GPR35, GSN, ATP8B2, MAGOHB, RHOA, CLDN11, ZMAT3, NBN, HDGF, CAPRIN1, POLD1, LRRC20, CDCA5, SPN, AURKB, SMARCA1, CR1, SRSF1, RASAL3, GAL3ST4, DR1, GPR68, GET3, GSG1L, MAP3K7, DAGLB, OSBPL5, DDB1, PLXND1, OSTM1, CENPM, NELL2, CAMK2G, NCAPH, MYO5A, AKT1, TRAPPC5, ERBB2, MDK, RBM12, WASHC5, SLC75A1, GMIP, CAPNS1, GOLPH3, F3, HSPG2, IL15RA, VILL, HOMER3, APLP2, MGAT3, PLCD3, VAC14, SAP130, SUN1, RGS3, CTSD, NSD3, PTPN14, IDI1, LRP8, GPR176, GPAT4, TNFRSF11B, GPKOW, GSS, RIC1, CDKN3, HTT, MFSD12, ABCC4, LPIN2, SSH1, CD8A, BCL10, PHIP, PRELP, PTGIS, HDAC6, AKR1B1, UBAP2L, CPXM1, NINJ2, CELF2, GALNT10, GORASP1, KRT71, FADD, CALM3, SORBS3, TMEM255A, MDFIC, SYNJ1, IDH3B, KIF13B, CDKN2B, ADAM8, RAD1, RAC2, AGO3, CCSER2, CSF2RB, WDR46, COPZ2, TERF2, ATP6AP1, FAM114A1, LRP1, SYNE2, HSDL1, SEC23IP, SDC1, PTK2B, ABLIM3, PLEC, EXPH5, RFX3, SLCO4A1, AMFR, SLC17A5, TRIM15, MED28, SLC35B3, LPAR1, VASP, CTDSPL, APBB1IP, FMNL1, STRN3, PLSCR1, TGFBR2, KLF16, EIF6, ENDOD1, STRA6, MPC2, SLC39A1, ZNF341, SDR16C5, BAX, FIBP, DNMT1, B4GALT2, PFKFB3, PARP12, ECM1, PPP2R3C, ARF6, S100P, ASB13, SPART, MAP7D1, ATOSB, GNA15, TNPO2, TPRKB, KLC1, NFKBIB, TSPAN3, NES, KRT16, PTGS1, SPOCD1, EZH2, EIF4ENIF1, POU2AF1, GATA1, ITGB7, KLF12, LDLRAD4, FANCA, DDX39A, TLK1, MRPS16, SREK1IP1, PPP1CA, FUOM, QTRT2, ADGRG6, DDX49, AP1S3, PPP2R5D, SNRPD3, HPS4, CDK2AP1, CDS1, THEMIS2
Column: 41598_2017_3354_MOESM4_ESM.xls-3A-Unnamed_4
Caption: comparing the 1,354 AS to the 1,600 DE protein-coding genes (Fig. 4, Supplementary Table **S3A**)  Supplementary Table S3

Genes (356): CAPG, PTPN12, TRIM21, PLA2R1, RTKN2, RGS10, CD58, TXNDC9, KPNA3, C1QC, UBE2D1, KIF14, PLIN2, EFNB2, PGM2L1, GJB2, SEMA3C, ITGA5, ATP4A, STAT1, AREG, F2R, PM20D1, EDIL3, INPP5D, MX1, SH3KBP1, LAMA4, UGCG, STK17B, TNC, FHL2, SLA, SAMSN1, CAST, OAS2, SYTL2, PLAU, SLFN5, CPNE8, FN1, TGFBR1, TXNRD1, LY75, LGALS3BP, COL3A1, MET, LYST, PLA2G7, PKM, JPT1, SLC25A24, CCNA2, PDK1, SHCBP1, SERPINH1, STK26, PLXNC1, FYB1, LAIR1, ARHGAP15, GALNT5, USP6NL, RNF145, MKI67, FLNA, SLC38A1, MTMR2, ST8SIA4, KDELR3, ANOS1, LNPK, TWSG1, PSMA1, MOXD1, ADAM12, MAP4K5, HK2, GPRC5A, ECT2, IFNAR2, MCM6, STEAP2, BUB1, PLAC8, TAGLN, CEMIP, ST6GAL1, CENPF, EPSTI1, MALL, TNFSF15, LHFPL2, FERMT2, ADGRF1, DKK3, BST2, KIF23, NRAS, AURKA, ADAM19, NUSAP1, CORO2A, DOCK5, OSBPL10, ABCA3, PRELID3B, VCAN, CDH3, DGKH, SEC23A, DMXL2, NTM, KBTBD2, BMI1, SEPTIN11, IGFBP5, VDR, SLC38A6, CTTNBP2NL, B2M, LIPA, CPPED1, CSGALNACT2, ITGAV, LY6E, LAMA3, SERPINB5, WIPF1, SULF1, TGFBI, GNB4, FAT1, CD1C, SLFN11, SLC16A3, SRGN, FAR2, ARF4, TNS4, SLC7A7, RACGAP1, TCF4, GMFB, FERMT1, CAMK2N1, NCKAP1L, KLF7, BACE1, EPS8, NRP2, TAP1, ITGB3, STIL, CDH11, CST2, MBOAT2, HSPH1, PLAUR, POSTN, LMNB1, C3AR1, LAYN, IGSF6, OSBPL3, IFI6, STK38L, DOCK9, ELF4, CD109, STYK1, INHBA, SLC9B2, EMB, ITGB1, RAB23, SEPTIN6, IL1RN, UACA, PFKP, GNA13, HLA-DRA, ITGA3, TSPAN1, COL11A1, DOCK2, LAMC2, EDNRA, RIGI, THBS2, MMP11, SLC44A4, IGFBP3, RAI14, BMAL2, LRCH1, GREM1, B3GNT3, CD48, PIP4K2A, TMPRSS4, COL12A1, CTSS, SGCD, CHST11, ARPC2, MICAL2, KNL1, SGIP1, ATP6V1B2, ROBO1, MYOF, GLA, FCGR2B, ATP6AP2, TDO2, BUB3, UBASH3B, SPOCK1, MMP1, PCDH7, RARRES1, MUC13, CCNB2, ITGA4, PROS1, NCAPG, ANGPT2, KNTC1, TGM2, CAMK4, DPYSL3, ACTR3, TYROBP, LTBP1, TPX2, ZDHHC20, PSMB8, CTSB, TES, PDPN, STS, COL1A2, MYD88, PERP, TMC5, CBLB, IQGAP1, OLFML2B, STK38, CCN4, GBP5, NABP1, SKAP2, POGLUT2, STAMBPL1, CCNB1, ITGA11, RUNX2, LGR5, ADAM28, EMP3, COL5A2, CSTB, SDCBP, CCL19, ETS1, RUNX1, RASSF2, SPRED1, OAS3, NFE2L2, GNS, DTX3L, RAB8B, FMNL3, ABCA1, LAMB3, OPN3, GALC, SLC2A1, COL1A1, LYZ, ACSL5, FCGR3A, CD68, DTL, DUSP6, PHACTR2, PYGB, RASA2, GPT2, ZFC3H1, RAB22A, CD180, SLC20A1, ATAD2, JAML, C1QB, IFI30, SLC16A1, TRIM29, CD96, OSBPL8, MTMR11, SEMA3A, DIAPH2, CDCP1, TSPAN15, PON2, FXYD3, CD55, HPN, HEPH, CEACAM5, EXOC5, PTF1A, BCAS1, DAPP1, PTGER2, SERPINE1, CALD1, GBP2, P2RX1, TTYH1, ANXA2, OSMR, LYN, PLOD2, DOCK10, UBA6, WARS1, SLAMF7, THBS1, SEMA7A, ACER3, AMIGO2, ATP1B3, MGLL, SH3BGRL3, GPHA2, HLA-DMA, RFTN1, RASA1, SULF2, CKAP2, ANLN, PLXDC2, SERPINE2, KRT19, NUAK1, COL6A3, CHN1, LOXL2, MRPL42, MELK
Column: 41598_2017_3354_MOESM4_ESM.xls-3A-Unnamed_6
Caption: comparing the 1,354 AS to the 1,600 DE protein-coding genes (Fig. 4, Supplementary Table **S3A**)  Supplementary Table S3

Genes (355): EPS8, RUNX2, HLA-DRA, SLC9B2, RARRES1, SEMA3A, SLC16A3, LHFPL2, PLIN2, FMNL3, LMNB1, WIPF1, PLXDC2, INHBA, SEMA3C, CD55, RAB23, LGALS3BP, MAP4K5, ITGA5, ECT2, MGLL, PLXNC1, IL1RN, ARPC2, MICAL2, KBTBD2, STK38L, CEACAM5, ABCA1, LY6E, ANXA2, LAMA3, CD48, LAMB3, PLAUR, PON2, EMP3, EMB, DOCK5, BMAL2, MCM6, CSTB, PTPN12, CALD1, SHCBP1, PKM, NUSAP1, PLAU, LOXL2, RAB22A, ACER3, TMPRSS4, OPN3, MMP11, ANLN, SLC6A14, TXNDC9, IFNAR2, POGLUT2, SLC16A1, LY75, SH3KBP1, TTYH1, MX1, ATP4A, GBP2, CDCP1, RASA1, IQGAP1, USP6NL, TGFBR1, ATP6AP2, UACA, DIAPH2, ITGA3, STS, DPYSL3, AMIGO2, LTBP1, POSTN, SLC44A4, ANOS1, COL5A2, SPOCK1, GNB4, SKAP2, PSMB8, NTM, PDPN, MTMR11, UGCG, ANGPT2, MRPL42, WARS1, SERPINH1, COL1A2, AREG, MOXD1, KIF23, FHL2, SLC38A1, CCNA2, BMI1, STK38, TMC5, PERP, ITGA11, UBE2D1, BST2, NRAS, GLA, CD58, RNF145, PLOD2, DTX3L, SLFN5, KNL1, COL3A1, B2M, ITGA4, SAMSN1, STEAP2, RIGI, RASSF2, OSMR, C1QC, CBLB, TRIM29, IFI30, SGIP1, LAIR1, STIL, ITGB1, SPRED1, P2RX1, KRT19, ATP1B3, LYN, MMP1, GALC, PIP4K2A, NCKAP1L, MELK, NFE2L2, GBP5, CST2, CDH11, F2R, TPX2, PM20D1, KLF7, PFKP, TNS4, SLFN11, TSPAN1, LIPA, FAR2, ITGB3, IGSF6, RAI14, THBS1, NRP2, NCAPG, PTGER2, ST6GAL1, CAST, MYOF, SERPINE1, MUC13, DMXL2, STAMBPL1, BUB3, HPN, PCDH7, SH3BGRL3, TDO2, IFI6, TYROBP, TSPAN15, GPRC5A, HEPH, FAT1, CAMK2N1, DOCK2, GALNT5, FERMT1, MKI67, CD1C, CD68, TNC, COL1A1, CTSS, PLA2R1, FCGR2B, HSPH1, ATP6V1B2, FLNA, PRELID3B, SYTL2, SRGN, ADAM12, RGS10, SLC2A1, ACSL5, PHACTR2, PLA2G7, MBOAT2, TAGLN, CKAP2, CAPG, DUSP6, RASA2, SULF2, CD96, HK2, TXNRD1, BCAS1, PROS1, TCF4, GJB2, CDH3, NUAK1, MET, ST8SIA4, CENPF, TWSG1, ITGAV, BACE1, C1QB, MTMR2, DKK3, ARHGAP15, RUNX1, FCGR3A, TNFSF15, DAPP1, NABP1, INPP5D, CCN4, THBS2, ADAM19, FYB1, LYZ, SEMA7A, SDCBP, SLC20A1, LYST, CD180, CSGALNACT2, RFTN1, LNPK, KIF14, CTSB, GREM1, CPNE8, VDR, SLC38A6, BUB1, OSBPL3, TAP1, CHN1, OSBPL10, LRCH1, UBA6, CD109, EPSTI1, GNA13, UBASH3B, LAYN, FN1, SERPINE2, SGCD, CTTNBP2NL, STK26, SLC7A7, PTF1A, PYGB, ELF4, GMFB, SERPINB5, CAMK4, RTKN2, OAS2, SLC25A24, RACGAP1, EDIL3, CCL19, GPT2, SULF1, DOCK9, TRIM21, ABCA3, SEC23A, HLA-DMA, ATAD2, COL6A3, TGM2, AURKA, LGR5, MALL, ROBO1, GNS, CPPED1, OLFML2B, MYD88, CORO2A, ZFC3H1, KNTC1, FXYD3, VCAN, ACTR3, EXOC5, ZDHHC20, STYK1, COL11A1, TES, FERMT2, JPT1, RAB8B, STK17B, EDNRA, C3AR1, PDK1, CEMIP, COL12A1, CCNB2, ETS1, OAS3, TGFBI, CCNB1, KDELR3, EFNB2, LAMA4, PLAC8, IGFBP5, SLA, KPNA3, GPHA2, ADGRF1, LAMC2, STAT1, DTL, SLAMF7, IGFBP3, PSMA1, DOCK10, DGKH, PGM2L1, OSBPL8, ADAM28, CHST11, JAML, ARF4, B3GNT3
Column: 41598_2017_3354_MOESM4_ESM.xls-3A-Unnamed_7
Caption: comparing the 1,354 AS to the 1,600 DE protein-coding genes (Fig. 4, Supplementary Table **S3A**)  Supplementary Table S3

Genes (10): SEMA3A, NRAS, SEMA7A, PLXNC1, RASA1, MET, ITGB1, SEMA3C, EFNB2, ROBO1
Column: 41598_2017_3354_MOESM4_ESM.xls-3A-Unnamed_9; 41598_2017_3354_MOESM4_ESM.xls-3A-Unnamed_10
Caption: comparing the 1,354 AS to the 1,600 DE protein-coding genes (Fig. 4, Supplementary Table **S3A**)  Supplementary Table S3

Genes (22): ITGA3, ACTR3, ROBO1, ITGA4, SEMA7A, ADAM19, ADAM28, SDCBP, NRP2, EFNB2, RASA1, ITGB1, SEMA3A, GNB4, ADAM12, GNA13, SEMA3C, WIPF1, NRAS, PLXNC1, ITGA5, ARPC2
Column: 41598_2017_3354_MOESM4_ESM.xls-3A-Unnamed_12
Caption: comparing the 1,354 AS to the 1,600 DE protein-coding genes (Fig. 4, Supplementary Table **S3A**)  Supplementary Table S3

Genes (135): ROBO1, HLA-DRA, ADAM28, COL1A2, PON2, RAB23, RTKN2, LAMA3, IQGAP1, GBP5, SLC6A14, CD58, FHL2, ITGA3, FN1, RAB8B, CDH11, ANXA2, OSMR, PERP, MALL, NRP2, P2RX1, ATP4A, EPS8, SLC2A1, GJB2, F2R, ARF4, PLAU, MUC13, LY75, CD1C, SLC20A1, BST2, SLC16A3, ADGRF1, OPN3, ARPC2, CD96, MET, PTGER2, EFNB2, TTYH1, CAMK2N1, PLIN2, SLC38A1, PDPN, TES, LY6E, ATP6AP2, SKAP2, JAML, CD68, TNS4, CD48, SPRED1, ADAM12, RAB22A, FCGR3A, STEAP2, CDCP1, ITGA5, FERMT2, PLAUR, ITGB1, SYTL2, IGSF6, CALD1, LAYN, SLC38A6, ABCA1, COL6A3, SERPINE1, ITGA11, GNA13, SEMA7A, SDCBP, BACE1, GPRC5A, PLA2R1, MYOF, COL1A1, CEACAM5, CDH3, FCGR2B, TAP1, C3AR1, B3GNT3, HLA-DMA, KRT19, THBS1, PCDH7, CTSB, NRAS, SLC7A7, NCKAP1L, EDNRA, B2M, ACTR3, TYROBP, CD109, FAT1, TSPAN15, RASA1, NTM, FERMT1, LGR5, SLC16A1, DPYSL3, ITGA4, AMIGO2, SH3KBP1, SGCD, STS, ABCA3, RFTN1, DMXL2, ITGAV, PLXNC1, IFNAR2, TGFBR1, FXYD3, STYK1, FLNA, TNFSF15, ATP6V1B2, HPN, GBP2, CD180, LAIR1, CD55, LAMC2, ATP1B3, TGM2
Column: 41598_2017_3354_MOESM4_ESM.xls-3D-Unnamed_2
Caption: comparing the 1,354 AS to the 1,600 DE protein-coding genes (Fig. 4, Supplementary Table **S3A**)  Supplementary Table S3

Genes (56): RNF43, BMP2K, MARK2, RBM10, SPTB, HIVEP1, KDM6A, ARID1A, TP53BP2, ARID2, U2AF1, CALD1, JAG1, KMT2C, PBRM1, TNIK, SDK2, ALKBH8, FRY, NBEA, SIN3B, BCORL1, SMARCA4, ITPR3, NF2, CFAP70, FBLN2, TGFBR2, TGFBR1, FASN, ACVR1B, MAP2K4, ATM, ACVR2A, VPS13D, FBXW7, HUWE1, STON2, KRAS, DISP2, SMAD3, MACF1, ATF2, GIGYF2, CC2D2A, HCFC1, MYCBP2, PLXNB2, SF3B1, CDKN2A, TLE4, TP53, SMAD4, KMT2D, KALRN, SETD2
Column: 41598_2017_3354_MOESM5_ESM.xls-4A-Supplementary_Figure_S4A_56_significantly_mutated_genes_detected_by_IntoGen_from_Bailey_et_al_2016
Caption: Fifty-six mutated genes were reported using the IntoGen software (Q < 0.1, Supplementary Table **S4A**)  Supplementary Table S4

Genes (55): RNF43, BCORL1, STON2, TLE4, ALKBH8, SETD2, TP53BP2, JAG1, ITPR3, HUWE1, PBRM1, ACVR1B, HCFC1, MACF1, ARID2, FASN, PLXNB2, GIGYF2, CDKN2A, TGFBR2, SPTB, NBEA, CC2D2A, KALRN, SIN3B, HIVEP1, ARID1A, FBXW7, NF2, RBM10, KMT2C, FBLN2, TNIK, FRY, SMAD4, ACVR2A, KDM6A, SMARCA4, U2AF1, SMAD3, KRAS, ATM, SDK2, BMP2K, VPS13D, TP53, CFAP70, DISP2, MARK2, CALD1, ATF2, TGFBR1, MYCBP2, MAP2K4, SF3B1
Column: 41598_2017_3354_MOESM5_ESM.xls-4A-Unnamed_1
Caption: Fifty-six mutated genes were reported using the IntoGen software (Q < 0.1, Supplementary Table **S4A**)  Supplementary Table S4

Genes (48): ATM, ATF2, ARID1A, FASN, SF3B1, SDK2, TGFBR2, KMT2D, NBEA, PBRM1, TNIK, MARK2, DISP2, CDKN2A, TP53, ACVR2A, TGFBR1, SIN3B, ALKBH8, TP53BP2, NF2, JAG1, SMAD3, MAP2K4, HUWE1, KMT2C, RNF43, RBM10, SETD2, VPS13D, FBLN2, U2AF1, FRY, CFAP70, HIVEP1, CALD1, BCORL1, HCFC1, SMAD4, KDM6A, FBXW7, ITPR3, MACF1, ACVR1B, GIGYF2, MYCBP2, KRAS, STON2
Column: 41598_2017_3354_MOESM5_ESM.xls-4B-Unnamed_7
Caption: Fifty-six mutated genes were reported using the IntoGen software (Q < 0.1, Supplementary Table **S4A**)  Supplementary Table S4

Genes (47): SMAD3, TGFBR1, KMT2C, BCORL1, TNIK, ITPR3, DISP2, ACVR1B, ATF2, KRAS, RBM10, PBRM1, HIVEP1, JAG1, ACVR2A, TP53, U2AF1, TP53BP2, SIN3B, FRY, NBEA, HUWE1, CDKN2A, FBXW7, GIGYF2, CFAP70, MYCBP2, ALKBH8, SMAD4, STON2, TGFBR2, VPS13D, NF2, MAP2K4, SF3B1, ATM, ARID1A, FASN, CALD1, MACF1, FBLN2, SETD2, MARK2, SDK2, KDM6A, HCFC1, RNF43
Column: 41598_2017_3354_MOESM5_ESM.xls-4B-Unnamed_9
Caption: Fifty-six mutated genes were reported using the IntoGen software (Q < 0.1, Supplementary Table **S4A**)  Supplementary Table S4

Genes (7): MYCBP2, CALD1, MACF1, ITPR3, KDM6A, TGFBR2, TGFBR1
Column: 41598_2017_3354_MOESM5_ESM.xls-4C-Unnamed_13; 41598_2017_3354_MOESM5_ESM.xls-4C-Unnamed_14
Caption: Fifty-six mutated genes were reported using the IntoGen software (Q < 0.1, Supplementary Table **S4A**)  Supplementary Table S4

Genes (195): FCGR1A, MCRIP2, PRSS27, TCF4, CAPN15, HDAC10, POLR3K, RAB26, WDR90, RIPK4, MAPK8IP3, TSR3, ABCA3, SNRNP25, SLC1A7, HAGH, GMDS, AMDHD2, COL5A3, ZNF205, MAPK8IP2, TIGD7, THOC6, SOX8, CCDC50, PRSS33, JMJD8, MIOX, RPUSD1, FLYWCH2, PKMYT1, HBQ1, BRICD5, TPSD1, EPHA3, CEP128, MOB3A, ZNF213, CSH2, ZG16B, WFIKKN1, CHTF18, MPG, MAPK11, SPSB3, PADI3, CCDC78, IFT140, WDR24, LUC7L, RAB11FIP3, TBC1D24, METRN, ARSA, FBXL16, SFMBT1, CCNF, PAQR4, TELO2, ZNF263, H2BC18, NHERF2, IL32, TUBGCP6, KREMEN2, LMF1, TAF1C, SYNGR3, PRSS21, GOLGA8A, SRRM2, SNTG1, PRSS41, PSG7, DNASE1L2, NTN3, UNKL, NPRL3, STUB1, TXLNB, RPS2, OR4S2, ZSCAN10, CLDN6, LMF2, CIMAP1B, RABL2B, RDH8, GH2, PSG6, TRABD, RGS11, OR4K1, RHOT2, CARS2, SBF1, CIAO3, FAM234A, TEDC2, MMP25, CLCN7, PRSS22, MRPL28, NOXO1, MGAM, FAHD1, PROKR2, PCDHA7, TMEM204, MEFV, OR1F1, DECR2, OR4N2, OR4C11, CYP2A6, RAB40C, KLK15, PGAP6, GFER, ADM2, HAGHL, PGAP3, RHBDF1, PLA2G4F, PPP6R2, TUSC3, MOV10L1, APOBEC3B, NTHL1, MLST8, CSH1, CRAMP1, SYNE1, FOXC1, ZNF200, UBE2I, GNG13, IGFALS, ANTKMT, TBL3, CLDN9, NME3, NME4, CDKN2A, RPL3L, NTN1, SMAD4, CYP2A7, AXIN1, ARHGDIG, FOXQ1, EYA1, ZNF598, NCAPH2, RNPS1, PNMT, MAP2K4, TMEM95, TNFRSF12A, HBM, HCFC1R1, DDX43, TRAF7, CHKB, KCTD5, MRPS34, PANX2, GNPTG, FLYWCH1, CASKIN1, CSHL1, FOXF2, MAPK12, GOLGA8B, NDUFB10, ACR, ELOB, RHBDL1, E4F1, APOBEC3A, ZNF438, TPSG1, PRR35, EZR, CACNA1H, NUBP2, IL31RA, MSRB1, THBS2, MSLN, TSC2, BAIAP3, ECI1, PIGQ, C1QTNF8
Column: 41598_2017_3354_MOESM5_ESM.xls-4D-Unnamed_7
Caption: Fifty-six mutated genes were reported using the IntoGen software (Q < 0.1, Supplementary Table **S4A**)  Supplementary Table S4

Genes (196): IFT140, EYA1, NCAPH2, TELO2, OR1F1, MAPK12, AMDHD2, EPHA3, CHKB, PRR35, ZNF263, WFIKKN1, PANX2, SFMBT1, CLCN7, MGAM, COL5A3, MAPK8IP2, TSC2, THOC6, ANTKMT, ZSCAN10, MRPL28, WDR24, NME3, CSH2, OR4S2, RPL3L, ABCA3, RHBDL1, ACR, GOLGA8A, PRSS27, BRICD5, TXLNB, FOXF2, C1QTNF8, GNPTG, ZNF200, SLC1A7, PLA2G4F, CCDC78, SNRNP25, MAPK8IP3, NPRL3, MAPK11, ZG16B, GNG13, FLYWCH1, CYP2A7, TMEM204, MCRIP2, ARHGDIG, PKMYT1, RPS2, TEDC2, DNASE1L2, CLDN9, PSG7, THBS2, SMAD4, HBM, FBXL16, RGS11, FAM234A, ARSA, PPP6R2, CARS2, PROKR2, CCNF, NTN3, TPSG1, MRPS34, MOB3A, WDR90, MIOX, METRN, ZNF598, RAB26, PRSS33, ADM2, TAF1C, APOBEC3A, CACNA1H, NTHL1, MLST8, POLR3K, IL32, RAB40C, CSHL1, KREMEN2, TSR3, OR4C11, NOXO1, AXIN1, H2BC18, PCDHA7, KLK15, PGAP3, SYNGR3, BAIAP3, ZNF213, TIGD7, RAB11FIP3, SNTG1, HBQ1, RHOT2, MAP2K4, GFER, APOBEC3B, TCF4, MOV10L1, HAGH, PNMT, PRSS21, DECR2, MSRB1, PSG6, SYNE1, KCTD5, CYP2A6, TNFRSF12A, LMF1, FAHD1, TRAF7, MPG, PADI3, NME4, CLDN6, MSLN, IL31RA, HCFC1R1, DDX43, CEP128, E4F1, RHBDF1, LUC7L, OR4K1, TUSC3, PRSS22, IGFALS, JMJD8, CASKIN1, SRRM2, PRSS41, CIMAP1B, RABL2B, CAPN15, MMP25, NTN1, SOX8, ZNF205, GOLGA8B, MUC22, TRABD, CDKN2A, NHERF2, RPUSD1, RNPS1, SBF1, FOXC1, TBL3, RIPK4, MEFV, FCGR1A, LMF2, CRAMP1, TPSD1, FOXQ1, EZR, PGAP6, FLYWCH2, GMDS, CSH1, SPSB3, TMEM95, HDAC10, STUB1, UNKL, ZNF438, PIGQ, RDH8, CCDC50, CIAO3, HAGHL, ELOB, OR4N2, ECI1, CHTF18, UBE2I, TBC1D24, PAQR4, NUBP2, NDUFB10, GH2, TUBGCP6
Column: 41598_2017_3354_MOESM5_ESM.xls-4D-Unnamed_9
Caption: Fifty-six mutated genes were reported using the IntoGen software (Q < 0.1, Supplementary Table **S4A**)  Supplementary Table S4

Genes (949): STUB1, DDX1, TGFBI, OR4N2, ADCY2, FAM114A2, SOD1, HAVCR2, GPT, USP25, ADCK5, TYMS, CKMT2, GABRB2, TMEM18, NPR3, RANBP3L, ZNF346, NUP155, RHBDL1, SCAMP1, NSUN2, SKP1, AKT1S1, ANKHD1, ADAM19, GPRIN1, GALNT9, GCNT4, CANX, ENDOV, EEFSEC, ATP5PF, TNIP1, KRTAP6-2, RUNX1, ABCA13, PCDHB2, IL13, MAFK, NDUFS6, UBTD2, B3GALT5, TENT2, BBS5, PDLIM4, GLRX, FAM174A, MACROH2A1, DSG2, GET1, SEMA5A, BACE2, NMUR2, EVA1C, DHX29, ISL1, FST, UBE2G2, CSRNP3, SFXN1, POLK, ZBTB21, NSD3, HINT1, MX1, MEGF10, C21orf58, F12, BOD1, SCNN1D, CXCL14, GRIK1, MED10, CNOT6, PROKR2, C2CD2, PPP1R16A, ZNF300, CBS, PRMT2, FBXW11, KRTAP19-6, ERBIN, CDHR2, DTWD2, EDIL3, RAI14, IRX1, FGF18, CDKL3, RCAN1, C5orf46, ATPSCKMT, PFKP, RMND5B, ZCCHC9, PCDHB9, PCDHB6, PFKL, MIS18A, BRIX1, FOXC1, KRTAP12-1, GABRG2, ZBED3, CDH12, ARL17B, SH3PXD2B, CEP72, MSX2, TBC1D9B, MTSS2, SPMIP10, SNCAIP, FBXL17, MSH3, TWF1, FAM3B, NNT, GART, PGM2L1, CSTB, LARS1, BTNL3, USP16, RHOT2, NCAM2, CLIC6, KRTAP21-1, OLIG1, PPIP5K2, RBM38, MX2, PROP1, LRRC3, HORMAD1, STEAP2, NCOR2, VCAN, BACH1, CPEB4, CARTPT, LOC124900467, BHMT, RNF44, NDUFS4, TMCO6, HNRNPAB, KRTAP19-7, CDH9, SLC25A2, TIMD4, MXD3, ARL15, MRNIP, RAB24, LRRC14, ATG12, OTULINL, SRD5A1, HAPLN1, RNF14, CCL28, CERS3, TCF7, OTP, HSPA13, APBB3, LOX, TLX3, DCTN4, ZNF331, CSNK1G3, ZIC2, GABRP, CD74, PAXBP1, C1QTNF3, VPS28, EN2, SERINC5, UQCRQ, WDPCP, PCDHB11, IFNGR1, SPARC, ZNF454, GPBP1, HOOK1, NDUFA2, JMY, TRPC4AP, REEP2, SERF1B, PTTG1, PRR7, CDH7, CDO1, DNMT3L, COL6A2, RWDD2B, IL4, GRM6, NOTCH1, ST8SIA4, PPWD1, PLK2, CXXC5, PTPN7, FBXO4, TTC1, ACSL6, HSPA4, PCDHA7, ERAP2, SLC36A2, KRTAP19-3, PAIP2, SNX18, F2RL1, HAVCR1, LCA5L, SLC25A46, ANKRA2, PHYKPL, FGF1, HBEGF, LCP2, CDH10, ADARB1, MIPOL1, LYSMD3, CREBRF, ANXA6, TARS1, SPINK5, SNX24, AMACR, DDX4, SLC6A18, YIPF5, HTR4, CENPH, FAM170A, CYSTM1, CRYAA, TTC3, CAPSL, SAP30L, SLC34A1, IL3, UBASH3A, JMJD7-PLA2G4B, SLC6A7, CEBPB, OR4K1, TRIM36, KRTAP10-10, KRTAP20-1, MCM3AP, C5orf24, PRDM15, CDH6, N4BP3, DNAJC21, HOXA10, DIMT1, HARS1, LTN1, ARL10, PPP2CA, XRCC4, ZMAT2, PIK3R1, DAP, SUB1, DUSP1, ADGRV1, ADRB2, IRX4, KRTAP21-2, NSG2, IFNGR2, ARAP3, UIMC1, KLHL3, TBCA, DNAH5, SETD9, SLC1A3, PUF60, TFF2, CBR1, MAP1B, FEM1C, MROH2B, HEXB, GFRA3, BDP1, IL17B, RAD17, DEPDC1B, CDK7, CERT1, TMEM50B, SLC25A48, CCNG1, PCDHB12, PCBD2, ROPN1L, F2RL2, HOXA4, POU5F2, HEMK2, ERAP1, HOXD9, SPZ1, PCDHGB2, WNT8A, HAND1, ELL2, DYRK1A, SPRY4, MPZL3, DOK7, HOXA13, ENC1, BTF3, RNF130, DBN1, FTCD, TNP1, DDX46, MAT2B, OSMR, C5orf15, PCDHB10, MGAT1, DMGDH, RASA1, CCNO, SLC22A4, MICALL2, COL23A1, PCDH1, MOCS2, CETN3, ZFP2, ADAMTS19, PCSK1, TRIM23, ZFTRAF1, KCNJ15, TENT4B, TONSL, SLC35A4, MPHOSPH6, KCNIP1, SPEF2, GOLPH3, REEP5, KCNE2, CENPK, P4HA2, SLC4A9, SIM2, PFDN1, BTG3, SREK1, UMODL1, RETREG1, THBS4, APLP2, CAMK4, QTGAL, UGT3A1, SHROOM1, AGGF1, AP3S1, NR3C1, TRIM52, EFNA5, SLC26A2, CRYZL1, KCNMB1, SLC36A1, TENT4A, IRX2, IKZF5, GDF9, KRTAP8-1, CDC25C, FLT4, ZNF354A, KIAA1191, RXFP3, CEP120, KRTAP26-1, RIPK4, ACOT12, CPSF1, LTC4S, COL6A1, ZNF184, CFAP410, MYOZ3, AHRR, TMEM161B, ARRDC3, KRTAP10-5, ADAMTS1, KIF25, RRP15, MCRIP2, MPZL2, OLIG2, DAB2, UBE2D2, RIPPLY3, SOX30, SEMA6A, WDR70, SLC13A1, SGCD, FAT2, NRG2, F2R, RASGEF1C, CDC42SE2, GABRA1, TRPC7, KCNE1, CIAO3, PCDH12, KIFC2, TBCC, ETF1, STARD4, EXOC3, CLTB, SMIM3, WDR90, PITX1, CBX6, FOXH1, TRAPPC10, CEP112, RUFY1, PDXK, PCDHB5, GAPT, SPTBN5, LMAN2, ERG, WDR36, TRIM41, BRD9, CLDN17, C7, FCHSD1, NUCB2, GRK6, HAGHL, PGGT1B, SLC9A3, PCDHB7, MED7, INTS1, HOXA6, KLHL24, CCNH, POLR3G, CCDC112, OGFR, ZNF354C, HRH2, MGAT4B, AIRE, GLRA1, AFAP1L1, DPYSL3, CRHR1, TSLP, SIK1, SLC37A1, ABCE1, ADAMTS18, SLC2A9, GPR150, LSM11, KRTAP23-1, PDE8B, FTMT, AGXT2, ADRA1B, SAR1B, VPS26C, KIF20A, HMGCS1, NKD2, ZNF366, ARHGAP26, RBM11, FASTKD3, HARS2, VIL1, TERT, C5orf34, ITGA2, MYOT, XTBD1, TMPRSS3, SRA1, PDE9A, STK32A, PAM, UTP15, FAXDC2, INTS11, TAF7, WDR24, SPATA24, NRBP2, TMEM184A, ANKRD55, SEC24A, LPCAT1, FSTL4, FBN2, JMJD8, CLINT1, RELL2, SLU7, THG1L, ZBTB35, TBC1D5, PCDHB8, CTNND2, CAT, PIGP, ARHGEF37, HOXD13, C1QTNF2, TMEM259, ANKRD34B, KRTAP13-4, SNX2, MAPK9, NEUROG1, ZIC5, HOXD8, TMPRSS2, FOXI1, LMNB1, HOXA11, SLX9, RACK1, ZFR, CAMK2N2, COL9A3, LARP1, GABPA, JAM2, CPLANE1, RAD1, CNOT8, CCT8, TIAM1, G3BP1, SLC30A5, RNF145, TFF3, GEMIN5, GRPEL2, PKNOX1, DSCAM, KRTAP12-4, SLC12A7, IL12B, KRTAP15-1, IK, MRPL39, CDC23, PCDH7, NLN, HCN1, OSTM1, TCOF1, RGMB, PUSL1, PSTK, CATSPER3, LETM2, SLC38A9, NUDT12, GARIN3, PPIC, PNKP, CD180, KRTAP19-1, NDFIP1, KRTAP12-3, RAB3C, COL18A1, SAMSN1, KRTAP6-1, CDX1, MEF2C, HDAC3, ACAP3, YTHDC2, MORF4L1, MRPL22, PTGER4, FBXL7, SCRIB, LRRC24, SKP2, POC5, KRTAP19-5, CLK4, IL9, IDI1, CHD1, TTC33, KRTAP10-9, PODN, HMGN1, EHF, ICOSLG, DROSHA, GFM2, SYNJ1, BHMT2, PCDHB1, BSG, MRPS30, KRTAP10-8, NPM1, NADK2, GNPDA1, CRHBP, NR2F1, CHODL, LYRM7, ERICH1, TRIO, UROC1, SIMC1, FABP6, LRRTM2, HLCS, ATOX1, FAM135B, CWC27, SLC45A2, GM2A, SMIM11, IQGAP2, PAIP1, KRTAP19-2, CMYA5, PRNP, PCDHB14, EGFLAM, SETD4, STING1, LIX1, FAM53C, UBLCP1, ZMAT5, CSMD3, SLC19A1, DCANP1, LSS, EMB, TMED7, EPB41L4A, RECQL4, LRRC70, RRP1B, S100B, GRIA1, EPCIP, CD14, CAST, RBM22, HSPB3, MACIR, PCP4, GRAMD2B, SQSTM1, FGFR4, FAM13B, GPX8, ERGIC1, SLC6A3, PCDHB3, SLC22A5, TRPM2, C21orf91, ABLIM3, CHSY3, HOXA7, RRP1, SON, TSPEAR, FNDC9, CHAF1B, C5orf58, GATD3, BNIP1, TMEM174, SLC36A3, PJA2, CSF2, CDC20B, RPS23, WDR4, PCDHB13, PURA, LEAP2, CCDC69, PCNT, IFNAR2, PSMG1, KRTAP13-1, NME5, SGTB, SCGB3A1, CSNK1A1, MFAP3, DELE1, SLC6A19, ARHGAP28, HOXD11, HSD17B4, HOXD10, MTREX, EBF1, TMPRSS15, ZBED8, ESM1, GABRA6, SLC27A6, TCP10L, CAMK2A, GDNF, HMHB1, DIAPH1, RIMOC1, C6, DOCK2, ERCC8, MCC, SMIM15, NDUFV3, ZCCHC24, TXNDC15, RAPGEF6, GALNT10, TMEM171, TRIM7, WDR41, CTSS, SREK1IP1, HOXD12, HSF2BP, DNAJC28, SLITRK6, ARSB, TCERG1, MTMR12, TNPO1, PLEKHG4B, ELP4, ITSN1, MAP3K7CL, MAN2A1, RASGRF2, ARSK, SPRY1, KGD4, BRD8, OR2V2, NDST1, TSSK1B, SLC39A4, HOXA5, MCCC2, NRIP1, EXT1, TIGD6, FYB1, PCDHB4, HUNK, SIL1, RSPH1, SLCO4C1, LHFPL2, CDKAL1, COMMD10, CARD6, CTDSP1, HNRNPH1, CFAP298, SLC33A2, RBM27, TFF1, RFESD, PCYOX1L, KIF20B, ZCCHC10, TNFAIP8, METRN, MAML1, GHR, ANKH, GIN1, SNCB, KCNN2, CLPTM1L, PRLR, MORC3, CMBL, DOCK8, ATG10, STC2, SLCO6A1, IL7R, IL31RA, POFUT2, ADAMTS6, DNAJC18, RICTOR, ECE2, FAM151B, TSPAN17, MRAP, GPR180, RGS14, SSBP2, OXCT1, SLC23A1, OTULIN, ANTKMT, CXADR, VAC14, UBE2B, KIF3A, CCNJL, KCNJ6, CAMLG, U2AF1, KRTAP10-1, SPOCK1, KDM3B, TRIP13, PSD2, NSF, CLDN14, ZFYVE16, IPO11, KRTAP20-4, GPR151, NSD1, SPATA9, SPDL1, GPX3, ISOC1, SCAF4, FBXL16, HNRNPA0, ADAMTS16, ADAMTS2, HK3, PTTG1IP, GZMA, CCT5, B4GALT7, LMTK2, SRFBP1, SOX1, STK10, LIFR, KRTAP11-1, AFF4, ZNF622, KRTAP13-3, MTIF3, CCNB1, IGIP, ATP10B, SKIC3, RARS1, CYYR1, CCDC78, S100Z, WWC1, CBR3, LECT2, TPPP, RRBP1, SPATC1L, PHAX, CCDC127, ETS2, NUDCD2, UGT3A2, CSF1R, CABP7, SELENOP, ITGB2, DND1, NOP16, AK6, PWP2, IRF1, BASP1, CDH18, FRMD1, SMAD5, KRTAP6-3, HOMER1, C5orf22, ADAMTS5, MRPS6, GFPT2, SLC11A1, GRXCR2, PCBP3, SDHA, JAKMIP2, TMEM267, PCDHB15, DCP2, PRRC1, FAF2, HIGD2A, THBS2, HMMR, CDH26, MTRR, HMGCR, FAM153A, PPARGC1B, DOP1B, RPS14
Column: 41598_2017_3354_MOESM5_ESM.xls-4E-Unnamed_7
Caption: Fifty-six mutated genes were reported using the IntoGen software (Q < 0.1, Supplementary Table **S4A**)  Supplementary Table S4

Paper: PMC5462735 (part 4 of 7)
